Paper: PMC11187809
Gene lists read by software from the paper's tables and supplementary files (Rummagene). Names were converted to human gene symbols, whatever the organism studied; row order is not kept.

Column: JCMM-28-e18469.nxml-TABLE_1-Name
Genes (9): GAPDH, ANKRD37, TGFBI, IL32, PFKFB3, FOS, TFRC, FN1, DNMT1

Column: JCMM-28-e18469.nxml-TABLE_2-Name
Genes (6): GAPDH, IL32, PFKFB3, ANKRD37, ANKMY1, FOS
